Paper: PMC7843995
Source: Rummagene, which extracts columns of genes from supplementary tables. Genes are given as human symbols even where the study used another organism, and not in the table's order.

Column: 41598_2021_81962_MOESM6_ESM.docx-0-ABCB1
Caption: research17, and the number of MG risk genes increased from 245 to 263 (Table **S3**)  Supplementary Table 3
Genes (43): CCL11, BLZF1, CALCA, CCL22, ACE, AHSA1, BCL6, BLNK, TNFSF13B, C2, CCR4, BCHE, AIRE, CASP3, AGER, CAV3, BCL2, TYMS, CACNA1S, APRT, AQP4, AGRN, CALCR, ADRB2, AP4B1, BHLHE23, CA3, ADRA1D, CCL4, CCL17, APOE, CCL3, ACP1, ACHE, CCL19, AIMP2, ADCYAP1, CCL21, BAX, BRAF, B3GAT1, CCL5, AKAP12

Column: 41598_2021_81962_MOESM6_ESM.docx-0-CD19
Caption: research17, and the number of MG risk genes increased from 245 to 263 (Table **S3**)  Supplementary Table 3
Genes (42): CD226, CTSV, CFB, DOK7, CD53, UTRN, CXCL10, CR2, CHEK2, CD69, CD86, CORIN, DNMT3B, CDS1, CHRNA4, CTSS, CD28, CDKN2A, RIGI, CRK, CHRNA1, CHRND, CXCL8, CSF2, CXCR3, DUSP1, CCN2, TNIP1, CTLA4, CD40, CXCL13, CHRNE, CXCR5, CSF1, CNPY2, DDX17, CNOT6, CNTFR, COL13A1, CD274, CHRNB1, CD55

Column: 41598_2021_81962_MOESM6_ESM.docx-0-ECD
Caption: research17, and the number of MG risk genes increased from 245 to 263 (Table **S3**)  Supplementary Table 3
Genes (41): GCNT2, FCGR3B, HLA-DOA, FGFR3, HLA-DRB4, FCGR3A, FCGR2A, GRAP2, ERBB4, HLA-B, HAVCR1, HNMT, HLA-DQB1, FAS, TRB, HLA-E, HMGB1, HLA-DPB1, HLA-DQB2, HLA-DQA2, ENOX1, HLA-A, GSTT1, EIF2AK2, ESR1, EIF3K, FOXP3, GZMB, HLA-DQA1, FCGR1A, HRAS, VAV1, ESR2, HLA-DRA, HLA-DRB3, HLA-DRB1, GPNMB, HLA-G, FOSL1, HLA-C, HSP90B1

Column: 41598_2021_81962_MOESM6_ESM.docx-0-HSPA5
Caption: research17, and the number of MG risk genes increased from 245 to 263 (Table **S3**)  Supplementary Table 3
Genes (42): IL4R, IL12A, IFNB1, IFNL2, IFIH1, IL12RB2, IL17A, IGF1, ICOS, IL27, IL9, IGL, IL4, IL12B, IL6R, IL33, IL21R, IL2RB, IRF8, IL2RA, IL18, IRF4, IGF1R, IL1B, IFNA1, IL32, IFNA13, IL2, INS, IL6, IL7, IL7R, IL21, IFNL3, IL10, VEGFA, IL1A, IKZF1, TSLP, IL25, IL15, IRF5

Column: 41598_2021_81962_MOESM6_ESM.docx-0-ISG20
Caption: research17, and the number of MG risk genes increased from 245 to 263 (Table **S3**)  Supplementary Table 3
Genes (39): MZB1, P2RX7, MAP3K4, TTN, ORMDL3, LGALS8, NCAM1, MAP3K1, PAM, MBP, OSM, NR3C1, NKX2-3, MUSK, LGALS1, MKI67, OVCH1, MAPK3, MMP3, LRP4, NRAS, NOCT, KRAS, MYC, LIF, NGF, LTA, MAX, KCNA4, MAPK14, MMP2, NR4A3, MAP3K11, MAPK1, MYOG, MMP9, NTRK1, MAP3K3, VIP

Column: 41598_2021_81962_MOESM6_ESM.docx-0-PDCD1
Caption: research17, and the number of MG risk genes increased from 245 to 263 (Table **S3**)  Supplementary Table 3
Genes (38): TLR9, TUBB3, STAT4, PRDX5, RNF19A, POMC, SLC3A2, POLDIP2, SPP1, ROBO3, SPTLC3, TNFRSF11A, RBM45, PRSS16, RHBDF2, TFRC, SMN2, PTPRC, SEC14L3, TGFB1, TIPE2, TNFRSF4, PTTG1, PLAAT4, TNF, TLR7, TLR3, PRF1, SLAMF1, RAF1, PDLIM7, TBC1D9, TNFAIP3, PTPN22, TLR4, TEC, TAP2, SMN1

Column: 41598_2021_81962_MOESM9_ESM.docx-0-TF
Caption: in the collected MG gene list as MG risk TFs, as shown in Table **S6**  Supplementary Table 6
Genes (21): PTTG1, IRF5, AIRE, TNFAIP3, ESR1, IRF8, FOSL1, NKX2-3, IRF4, MAX, NR3C1, ESR2, MYC, STAT4, EIF2AK2, NR4A3, FOXP3, BCL6, IKZF1, MYOG, ECD
